Paper: PMC8046045
Source: Rummagene, which extracts columns of genes from supplementary tables. Genes are given as human symbols even where the study used another organism, and not in the table's order.

Column: SCT3-10-725-s001.docx-2-GENE
Caption: hiPSC pools. The list of all tested shRNAs targeting GPC4 is reported in Table **S1**  Table S1 GPC4‐targeting shRNA analyzed Table S2. List of all primary antibodies used. Dilutions regard immunocytochemistry (ICC) unless differentially reported. IHC = immunohistochemistry, WB = Western blot Table S3. List of all human primers used for qRT‐PCR  Click here for additional data file
Genes (10): CORIN, FOXA1, FOXA2, GAD1, GAD2, GAPDH, GBX2, GLS, GPC4, HOXA2

Column: SCT3-10-725-s001.docx-3-GENE
Genes (10): IRX3, LHX1, LMX1A, LMX1B, NANOG, NKX2-2, OTX2, PAX6, POU5F1, SHH

Column: SCT3-10-725-s001.docx-4-GENE
Genes (5): SIX3, SOX1, SOX2, TPH2, WNT1
